Gene lists read by software from the paper's tables and supplementary files (Rummagene). Names were converted to human gene symbols, whatever the organism studied; row order is not kept.

Genes (366): OR1K1 OR2AE1 OR2T11 OR7D2 OR10T2 OR2Y1 OR6K6 OR13C4 OR4E2 OR11L1 OR5I1 OR10G4 OR51Q1 OR8K5 OR4C13 OR10P1 OR6J1 OR6T1 OR9K2 OR6C75 OR10C1 OR7E24 OR1L4 OR10R2 OR3A3 OR2M7 OR4M2 OR2V1 OR52N5 OR1A2 OR4N4 OR8B2 OR3A1 OR5K3 OR1L8 OR10H5 OR5P2 OR4P4 OR8H1 OR51T1 OR1J2 OR2A2 OR10Q1 OR8K3 OR8H3 OR13C8 OR5H1 OR5M9 OR52N1 OR4A16 OR2C1 OR52R1 OR56A1 OR8G1 OR5A2 OR8U3 OR56A3 OR6C74 OR8G5 OR1J1 OR10S1 OR10J1 OR6S1 OR5L1 OR52I2 OR1E1 OR6Q1 OR5M1 OR1N1 OR1N2 OR5J2 OR1L3 OR5AP2 OR10G6 OR5T1 OR8D2 OR5A1 OR1G1 OR4C6 OR4A47 OR10G7 OR5M3 OR5M10 OR4X1 OR4C46 OR13D1 OR6B1 OR52E4 OR10X1 OR10G9 OR5B12 OR8J3 OR10A7 OR9A2 OR7G1 OR6C70 OR2AP1 OR9Q1 OR10H2 OR7G3 OR2A12 OR2T5 OR52W1 OR10H1 OR5AK2 OR6A2 OR1M1 OR51S1 OR9Q2 OR1B1 OR2A14 OR4S1 OR2T10 OR10K1 OR6B2 OR10G2 OR2D3 OR8B4 OR5M11 OR2B3 OR6N1 OR2M3 OR13F1 OR2J2 OR5K2 OR4L1 OR51I2 OR2M4 OR8A1 OR8B3 OR2T1 OR52D1 OR10A5 OR4M1 OR4C15 OR5D16 OR52J3 OR5K4 OR5V1 OR4C11 OR5H2 OR10A3 OR51B6 OR2T2 OR6M1 OR2G2 OR9G4 OR5AC2 OR8B12 OR13C3 OR10H3 OR8J1 OR13A1 OR2D2 OR6K3 OR5M8 OR51A7 OR4D10 OR2G3 OR51G1 OR2L5 OR7C2 OR10A6 OR11H6 OR51A4 OR5L2 OR6B3 OR51L1 OR2A25 OR6C3 OR4K14 OR13C9 OR6X1 OR5H14 OR2A5 OR1D4 OR51V1 OR2C3 OR2A7 OR8I2 OR5AU1 OR10AG1 OR13J1 OR4C3 OR52L1 OR12D2 OR5H6 OR1A1 OR4D6 OR4C5 OR4S2 OR5B17 OR2T4 OR51F1 OR5T3 OR4K15 OR1S1 OR2B2 OR2V2 OR4K1 OR2B11 OR13G1 OR6C68 OR2M2 OR2AJ1 OR1S2 OR4A5 OR2T8 OR51A2 OR2S2 OR7A17 OR2H2 OR52E6 OR2Z1 OR5AN1 OR11H4 OR8K1 OR1E2 OR52B6 OR6Y1 OR1J4 OR52N2 OR11A1 OR52M1 OR5B21 OR6C2 OR6N2 OR4K2 OR2L13 OR5B2 OR1F1 OR10J5 OR4A15 OR4C12 OR5D18 OR2F1 OR7A5 OR51D1 OR56A5 OR4D1 OR51B4 OR52B2 OR10K2 OR4K5 OR4Q3 OR7A10 OR4X2 OR2W3 OR9I1 OR5AS1 OR6F1 OR14C36 OR2AT4 OR2T3 OR13C2 OR12D3 OR14I1 OR13C5 OR14K1 OR51F2 OR10G3 OR5W2 OR2B6 OR14A2 OR5C1 OR1C1 OR10AD1 OR14A16 OR5P3 OR2T12 OR2AK2 OR51B5 OR52K1 OR4F5 OR5D14 OR5K1 OR2K2 OR52E8 OR6C76 OR4N2 OR56A4 OR5H15 OR2G6 OR2W1 OR1L6 OR5T2 OR2H1 OR11G2 OR4F15 OR6C6 OR7G2 OR51B2 OR5D13 OR5F1 OR52B4 OR8S1 OR2L2 OR4D9 OR2AG2 OR56B4 OR56B1 OR8B8 OR51E1 OR8U1 OR10G8 OR51I1 OR4B1 OR2M5 OR10Z1 OR2T7 OR6C4 OR5B3 OR52E5 OR8D1 OR14J1 OR6C65 OR4F6 OR7D4 OR2T33 OR51M1 OR51E2 OR52H1 OR9A4 OR51G2 OR10H4 OR10A4 OR52E2 OR8H2 OR1D2 OR1Q1 OR10D3 OR4K17 OR2T29 OR6C1 OR2L3 OR4K13 OR6P1 OR4N5 OR5AR1 OR9G1 OR52A5 OR52K2 OR4C16 OR52N4 OR3A2 OR1I1 OR52I1 OR1L1 OR2AG1 OR6V1 OR10W1 OR4D2 OR4D5 OR2T6 OR2T34 OR7C1 OR52A1 OR6K2 OR2J3 OR10V1 OR2L8 OR2T27 OR4D11 OR2F2 OR2T35 OR8D4
Column: 1471-2164-13-414-S3.xlsx-All_haplotypes_corp-ORgene
Caption: to obtain 4069 putative haplotypic OR alleles. Of these, 2682 alleles are present in **3**  Additional file 3OR protein haplotypes. Haplotypes are represented by their segregating positions (fourth column) where 0 is reference-genome allele and 1 is non-reference allele. Segregating position names are composed from the chromosome name, genomic coordinate, reference amino-acid, protein position and non-reference amino-acid  Click here for file

Genes (301): OR7D4 OR10Q1 OR2AP1 OR2T34 OR2T7 OR52N1 OR2M3 OR2T12 OR1Q1 OR2AG2 OR2J2 OR8B2 OR2AT4 OR2T8 OR6A2 OR1D2 OR51I1 OR5M9 OR5M8 OR2T29 OR6C2 OR4N2 OR4C3 OR8H3 OR2B11 OR10G2 OR56A4 OR6Y1 OR1S2 OR5D18 OR2T6 OR51A4 OR4M2 OR52L1 OR52R1 OR11H2 OR5P2 OR4F15 OR8I2 OR4K14 OR10R2 OR51L1 OR14C36 OR52H1 OR13H1 OR8U3 OR5H14 OR10H1 OR2T10 OR5P3 OR4Q3 OR4D2 OR11H6 OR8H1 OR52N4 OR5W2 OR4X2 OR2A7 OR52D1 OR2M4 OR52N2 OR13G1 OR8U1 OR4F16 OR10G3 OR13C9 OR13A1 OR4N4 OR14A16 OR52J3 OR2T3 OR2W3 OR1N2 OR2Y1 OR10G7 OR2F1 OR11H4 OR6S1 OR4K5 OR4F21 OR5M10 OR51E2 OR6J1 OR56A1 OR4F5 OR56B1 OR1J4 OR2L5 OR1L1 OR6C76 OR52K1 OR10J1 OR1K1 OR2A1 OR56A3 OR2T2 OR51D1 OR1C1 OR4B1 OR5I1 OR51F2 OR10H2 OR14K1 OR6C65 OR2L3 OR2S2 OR4F3 OR1E1 OR52B2 OR7G2 OR4D1 OR5M11 OR10W1 OR6C74 OR13C8 OR5AC2 OR6F1 OR2L2 OR4A47 OR4A16 OR1D4 OR4M1 OR51B6 OR5D13 OR1G1 OR52B6 OR5AU1 OR2H1 OR1I1 OR10G4 OR3A2 OR2A4 OR4A5 OR8H2 OR7A10 OR5F1 OR10A5 OR52A1 OR10G9 OR1A2 OR56B4 OR4C15 OR4L1 OR51Q1 OR12D2 OR5L1 OR6X1 OR1A1 OR4C5 OR14I1 OR4E2 OR5T3 OR1L6 OR5AS1 OR9A4 OR1N1 OR2M5 OR6C68 OR9I1 OR4C12 OR4K13 OR6C4 OR4K1 OR2AK2 OR1L4 OR2V1 OR10AG1 OR6B3 OR2V2 OR4F17 OR52M1 OR2A42 OR5L2 OR5M1 OR5B2 OR2A12 OR4A15 OR1E2 OR52E8 OR2A14 OR1F1 OR2T11 OR2K2 OR5D16 OR4C16 OR51S1 OR2T5 OR11G2 OR2T4 OR13C4 OR4D11 OR2G2 OR2L8 OR5AN1 OR51I2 OR10H5 OR6C1 OR1B1 OR5K4 OR5M3 OR4K2 OR52K2 OR5B21 OR2A2 OR6B2 OR2M2 OR51E1 OR1M1 OR8G1 OR5B3 OR14A2 OR10G6 OR2L13 OR11A1 OR52E2 OR5H15 OR5T1 OR13C5 OR11H12 OR10AD1 OR2AE1 OR6N2 OR1L3 OR4N5 OR52E5 OR8J1 OR5H2 OR9Q2 OR5B12 OR4C11 OR7D2 OR56A5 OR4K17 OR2B2 OR13J1 OR2A25 OR1J2 OR51T1 OR13C2 OR3A1 OR8J3 OR2T35 OR4P4 OR2Z1 OR10C1 OR2W1 OR10H4 OR52E6 OR5D14 OR6Q1 OR51G2 OR2C3 OR51M1 OR51G1 OR1L8 OR2G6 OR51A7 OR8K3 OR1S1 OR7C2 OR51A2 OR51B2 OR6C70 OR9Q1 OR11L1 OR4F6 OR8A1 OR8B3 OR7A5 OR4C6 OR4S2 OR2T1 OR2M7 OR8K5 OR4C46 OR52B4 OR6C3 OR4F29 OR10H3 OR4S1 OR52E4 OR2T27 OR8S1 OR2F2 OR3A3 OR52A5 OR6B1 OR2G3 OR2T33 OR2H2 OR4C13 OR2AG1 OR2D2 OR5AK2 OR9G1 OR4K15 OR52N5 OR11H1 OR2A5 OR6C75 OR2AJ1
Column: 1471-2164-13-414-S2.xlsx-Sheet1-OR_symbol
Caption: open reading frame in at least one of the individual human chromosomes analyzed (including **2**)  Additional file 2A List of duplications and inversions in the OR genes  Click here for file

Genes (32): OR2T11 OR7G3 OR52N1 OR5P2 OR4C46 OR6J1 OR5P3 OR2T10 OR1M1 OR52B2 OR7C2 OR11H2 OR2J2 OR10A7 OR51F1 OR52N5 OR4C45 OR13H1 OR11H4 OR4C6 OR2T4 OR5M10 OR4N4 OR4P4 OR9G1 OR8S1 OR4C11 OR52E8 OR5M8 OR4S2 OR51A4 OR6Y1
Column: 1471-2164-13-414-S5.xlsx-Sheet1-OR_symbol
Caption: file 1: Table S1. This revealed 63 such CNV events (Figure 7A, Additional file **5**)  Additional file 5:OR intact loci for with bi-allelic deletion allele  Click here for file

Genes (224): OR11H4 OR2T5 OR2T7 OR13C2 OR1B1 OR6C76 OR5AL1 OR51G1 OR4F15 OR52W1 OR1J2 OR5B3 OR5B2 OR4A5 OR2J2 OR52N4 OR7C2 OR5B17 OR9K2 OR6B2 OR2M2 OR10H4 OR1N1 OR6C4 OR8I2 OR10J1 OR8G1 OR4B1 OR5D14 OR10AD1 OR6C68 OR4K15 OR7A17 OR5J2 OR5H15 OR4C5 OR2G3 OR52B4 OR5K1 OR5K3 OR10D3 OR8D1 OR2C1 OR5AR1 OR56A3 OR52A1 OR51I1 OR5H14 OR6N1 OR1L8 OR1J1 OR5AU1 OR2D3 OR9G1 OR51B5 OR6P1 OR52E1 OR2B2 OR4X2 OR1E2 OR4Q2 OR1A1 OR2V2 OR5T2 OR4C15 OR2D2 OR10G7 OR4D1 OR12D1 OR3A1 OR10Z1 OR9A2 OR5M11 OR56B4 OR51T1 OR5K4 OR52J3 OR2T27 OR10J4 OR4N2 OR2AK2 OR10H3 OR13D1 OR10A6 OR4X1 OR10A7 OR2W3 OR2C3 OR4K3 OR51V1 OR56A1 OR6C75 OR8B12 OR5K2 OR2M3 OR2T35 OR8B4 OR2J1 OR2M5 OR7D2 OR5C1 OR1N2 OR52D1 OR2T4 OR5M10 OR52H1 OR51Q1 OR56B1 OR51A7 OR8J2 OR9A4 OR5F1 OR13G1 OR7G3 OR6C3 OR4D6 OR6Y1 OR7A10 OR10X1 OR6A2 OR13C3 OR8K3 OR7E24 OR52E8 OR10G4 OR4C3 OR5AC2 OR6N2 OR1Q1 OR51E2 OR52R1 OR4N5 OR52L1 OR6Q1 OR1D5 OR6K2 OR5B12 OR52M1 OR11G2 OR2T6 OR51E1 OR5L2 OR51I2 OR9Q1 OR6C6 OR4C11 OR5P2 OR6C74 OR10AG1 OR4A15 OR52K2 OR2B11 OR7G1 OR5D16 OR1G1 OR10R2 OR9G4 OR5AN1 OR2S2 OR51B4 OR2T1 OR5M1 OR4C16 OR4Q3 OR51G2 OR4L1 OR13J1 OR13F1 OR2A5 OR5AS1 OR11H7 OR4N4 OR6C2 OR2L8 OR2T33 OR52B6 OR2G6 OR4A16 OR13A1 OR13C5 OR2L5 OR1I1 OR4D10 OR6C1 OR5AK2 OR7G2 OR51F1 OR2F2 OR10V1 OR2AG2 OR10AC1 OR5D13 OR13C8 OR4P4 OR6K3 OR8K1 OR52N1 OR2T11 OR4M2 OR10C1 OR5A2 OR9H1 OR6V1 OR10H2 OR52I1 OR6C70 OR13C9 OR1A2 OR10G6 OR1S1 OR2T12 OR4C45 OR5M3 OR51B2 OR13C4 OR10A3 OR56A5 OR2T8 OR1L3 OR8D4 OR11H6 OR4C13 OR2K2 OR8G5
Column: 1471-2164-13-414-S4.xlsx-Sheet1-OR_symbol
Caption: in a given person, hence are excellent candidates for underlying inter-individual odorant threshold differences [18,**4**]  Additional file 4A list of nonfunctional variations in the OR genes  Click here for file

Paper: PMC3462693
